Paper: PMC13710000
Gene lists read by software from the paper's tables and supplementary files (Rummagene). Names were converted to human gene symbols, whatever the organism studied; row order is not kept.

Column: v1.xml-Table_1-Targetantigen
Genes (8): CD14, CD19, CD33, CD4, CD8A, FCGR3B, NCAM1, PTPRC

Column: DataSheet1.pdf-0-Unnamed_0; DataSheet1.pdf-1-Unnamed_0; DataSheet1.pdf-2-Unnamed_0
Genes (6): IL10, IL13, IL17A, IL2, IL4, IL6
